Paper: PMC3724896
Gene lists read by software from the paper's tables and supplementary files (Rummagene). Names were converted to human gene symbols, whatever the organism studied; row order is not kept.

Column: pone.0069808.s001.docx-0-Gene_Symbol
Caption: Table S2 in **File S1**  Supporting Information. (DOCX)  Click here for additional data file
Genes (256): KANSL1, SQLE, LRRC66, TNRC6B, RFC3, PDLIM3, EFNA5, CAP2, KLHL7, METTL6, NMI, CPEB4, ARHGAP21, IQGAP1, SGPP1, NFYB, CNTLN, PRDM2, TRPS1, PLEKHA1, TSC22D1, ASAH1, GPR161, BLOC1S6, FDFT1, NF1, ID2, KAZN, CHDH, KMT5B, AGO2, LPXN, SVIP, BICD1, ESS2, DLG1, PARP12, CCDC15, HIP1, ST8SIA1, ZNF250, SFR1, KCNIP2, NFIX, FAM120A, ZNF442, DEGS1, ITGB8, NLK, SLC16A1, FCHSD2, EPB41L3, ARL5B, ALS2, ZNF93, ID3, GPCPD1, SF3B1, RASSF3, PTPRG, GPATCH2, BMAL1, TRIO, SNRPN, FADS1, ZNF69, BCOR, MDM2, RAP2A, LDLR, INSIG1, GDE1, TRAF4, TMEM177, KMT2A, ADRB1, KCNMA1, GRHL1, CLTRN, UFL1, IDI1, WASF2, ZNF57, FOLR1, ZNF287, TRMT1L, MYO6, HSP90AA1, CNR1, RGS6, MYO10, ZMYM5, AKIRIN1, RHOQ, LATS2, SERPINE2, RHOB, PRP4K, CYP51A1, ASPHD2, ID1, ARHGAP29, MYC, PALLD, SON, BKGD, NAV1, ALG13, RTN4, ZNF844, ATOH8, FGFR1OP2, STAT3, BMP2K, LEPR, SEPTIN6, TASOR, DIO2, BCL10, NFYA, ZNF700, RANBP2, SLC16A6, RHOBTB3, NFIB, PDS5A, ZNF346, SMYD2, GPATCH8, CLTC, TRMT10A, SPIRE1, MSMO1, ABCD3, DTNA, APC, DPF3, ASAP1, TENT2, SUV39H2, BRAF, H3C10, ARHGEF7, NR1D2, PRXL2C, PIGA, ZNF529, NUP160, SRSF7, ATP6V1A, CCSER2, DIP2C, XPO1, RAB29, NOG, MTMR3, UHMK1, ACSL3, AQP4, KIF1A, SPEN, TCF7L2, CDKN1C, HOMER1, CPM, ZNF114, ETNK1, RNF170, MIER3, LNPEP, FIP1L1, ZNF101, KDM4B, MTRF1, SPRY2, ARIH1, JAG1, KICS2, USP1, SRRM2, HPRT1, MLLT10, ZNF551, CHST11, FHL1, SLC33A1, DDX17, LAPTM4B, PTK2, PSPC1, KMT5A, UBE2W, MAP1B, SMPDL3A, RBBP4, FRMD6, DCAF7, DHCR7, WWP1, MTUS1, ZNF44, ARHGAP28, WASHC4, WDR1, KMT2C, ITFG1, ZNF827, RHOJ, SLC25A33, GNAS, TBL1XR1, FRYL, NBEAL1, RTN3, KLF6, PHF20L1, P4HB, UBE2D3, TLK1, SRCIN1, MATR3, STAU2, ILF3, HACD2, RHOA, TGFBR3, DYRK2, ZCCHC7, NEXN, SCAMP1, MGA, GTF2H2, CALU, ZNF763, PLEKHH2, POLR2J2, ZNF254, FARSB, CEP70, TUBD1, DDX52, PIP4K2A, PTAR1, PGM2, C6orf62, DBT, ZWILCH, NAB1, DOK3, SEZ6L, MARCHF7, CMTM4, ZNF441, PTPN11, FERMT2, TPR

Column: pone.0069808.s001.docx-1-Gene_Symbol
Caption: Table S2 in **File S1**  Supporting Information. (DOCX)  Click here for additional data file
Genes (172): PLCD4, UBAP2L, NR4A2, DNAJC4, TM6SF1, GAS6, RPL23A, CRYAB, KLHL7, PFN1, CAPNS1, PSMA5, GYS1, ERI3, AP3B2, PNN, EMP3, PRRC2A, PODXL2, TXN, ARID1A, FSCN1, PROCR, TPR, TTYH3, ACTN4, NYNRIN, BGLAP, BOK, RAB2A, BBOX1, AGRN, RDX, SYN2, METTL9, PLEKHH1, FAM234A, TMCC1, BCKDHB, SERPINE2, CCDC124, ILK, LARP1, CNOT3, PTMS, RHOJ, GOLIM4, GRINA, API5, SIN3B, PPME1, SAMD4B, GNAI2, MED15, FAM86B1, VAMP2, BRD7, AKT1S1, SH3BGRL3, MLF2, PRAF2, PRKCSH, ADAMTS12, ZYX, AGPAT1, PLPPR2, SELENON, TRAPPC1, SYNGR3, AP2M1, TRIM28, TP53, CUX1, CLPTM1, PAPOLA, EHD2, OS9, R3HDM4, PPP2R1A, PLD3, USP46, COPE, SLC2A4RG, GSTM1, MT-ND6, PDE1A, ANKRD10, RAP2A, PCBD1, BBLN, SEMA4G, TRIL, CDK16, MAP1A, HSD17B6, PRRC2C, CDKN1A, LUC7L3, MTHFD2L, AR, SLC25A1, ZFHX3, NUCKS1, FAM43A, MDK, PKM, CALR, FKBP4, HNRNPUL1, MTCL2, SLC16A3, NUDCD2, SPTAN1, EHMT2, LTN1, MIS18BP1, AKT1, DCHS1, RBM42, USP21, DMWD, PLEKHA8, PHLDB3, CLIP2, ZNF814, FOLR1, LOXL1, BANF1, UBA1, LRP1, ADGRB2, DOCK6, CFL1, TMEM108, RAB29, SMARCD1, DHX29, CPLX1, SIN3A, PIK3R1, SAMD1, CBX4, DCTN1, TIMP1, PKD1, PPDPF, PIP4K2A, FAM76B, ACTN1, EIF5B, EFEMP1, SLC39A12, PNPLA6, PDLIM7, ABCD3, CAPN5, SSBP3, SCNN1B, CNR1, STRN4, ENO2, FXYD1, VANGL2, SEMA6A, LDLRAD4, IRF3, KCNIP2, TRIM24, EPHA2, WBP2, MCTP1, IGFBP5

Column: pone.0069808.s001.docx-3-Gene_Symbol
Caption: Table S2 in **File S1**  Supporting Information. (DOCX)  Click here for additional data file
Genes (511): YIF1B, ZNF492, THAP10, CRTAP, BRCA2, UGGT2, CEP128, TRNP1, TIAM1, PHLDB3, MGST1, ECT2, PRC1, RCAN1, CKS2, C1orf56, GPATCH4, MGME1, TYW3, TRIP13, KATNBL1, ACADL, MCM8, COL5A2, CEP135, CMSS1, TRIM13, AGFG2, EFCAB11, NCR3LG1, RSRP1, FANCI, CAMK1, FAS, CERS5, DNAH14, AUNIP, ZBTB35, ARID1B, RIOX2, AMER2, METTL1, HDDC2, MISO1, HAUS6, POGK, ELAVL2, RFC3, TIMP1, SULF2, PCOLCE2, RPL39L, DSCC1, MAN1A1, CPVL, KIF15, KDM7A, EHD4, PRDX6, ATP8A1, C12orf75, SESTD1, ADCY3, NME1, SPC24, ELAVL1, FAM86B1, GLMP, MBTD1, SPTLC2, HEXB, NAGA, RESF1, PFN1, ZNF107, UBASH3B, TRIM2, ZNF239, MDM2, CENPH, CKS1B, RNLS, PLK3, PDLIM4, POLH, EML5, ZNF829, CFI, SAP30L, ATOSA, TCF4, ZNF561, FXN, TIMELESS, WDR12, CENPW, STC1, ZEB2, FANCM, YBX3, ZNF331, IQGAP3, CNPY3, MCRIP2, PITPNB, MTMR3, CHAF1A, SEPTIN6, CCNE1, CERK, MRPS25, NMB, LRP8, PHIP, MCAM, INO80D, TLE3, GAMT, BTG1, VRK1, KIF18A, CFAP300, RPP40, ARHGAP11A, SGO1, GTSE1, OSGIN2, CDKN1C, COQ2, SLC25A43, KMT5B, IGSF5, NCEH1, SCN2A, MCM10, SMARCC2, CEP72, GGCT, MIS18BP1, NCAPH, DUSP3, SOX11, AKR1C1, BGLAP, DAP3, DARS2, FAM216A, LPAR2, CD58, ITGA2, CHEK2, PNP, UBXN7, FAM43A, BCOR, GBE1, SNRPN, RPL22L1, PRELID2, TPST2, TMEM243, MB21D2, PKN3, DRAM1, AUTS2, PSMG1, ZSCAN23, MCTP1, FKBP4, MAP4K5, PTGR3, EPB41L2, MTHFD1L, BCKDHB, EME1, ERF, ZNF273, UCHL5, RNF10, RBM47, SPATA18, MNS1, OIP5, BCL11B, LSM11, PLK4, LUC7L3, CACNB3, SPC25, AFDN, CENPN, LRR1, ERBB3, PTBP3, NEMP1, CLIP1, GALM, MAP4K4, KICS2, N4BP2L2, ORC6, MYO5C, CAMSAP1, QTMAN, CEP112, CDK2AP2, SCLT1, CD44, SMYD2, PARPBP, ANKRD10, SLC35E2B, BLM, CHEK1, TIA1, SREK1, PSRC1, CTSV, DCXR, FIRRM, VWCE, ASCC3, SHCBP1, ERCC6L, DDIAS, TPM2, NIPBL, ACTN1, KMT2C, SPICE1, DCPS, AMDHD2, ZNF254, RDM1, FANCD2, LIG1, CIP2A, SOSTDC1, RMI2, KIF20B, NEFL, RNASET2, SRPX, KIF22, MRE11, CNTNAP3, PSEN1, PRDM2, DAZL, DUSP14, SLC35D1, TBC1D31, PDLIM7, SMAD4, DUSP16, INSR, PLEKHH2, AKT3, CCDC15, ZNF398, CENPQ, TLE2, SKA1, HSPA4L, CTSC, ZWILCH, CENPO, SP3, TIGAR, RHOQ, H4C11, BCL2L12, POC1A, MASTL, RNASEH2A, PHLDA3, PDLIM3, VWA5A, NUP107, ERI2, SLC2A5, S100A11, ICE2, FDXR, SLC4A11, IKBIP, TRPM8, FBXL13, IPO11, ZNF85, GLIPR1, RBM20, TAGLN3, SCARA3, CDC25B, TBC1D7, LSM4, TSC22D2, USP49, ADAT2, TLR4, FOXM1, CENPF, GRIA1, TP53I3, GPX1, C18orf54, CAB39L, ESCO2, ERI1, GET3, ANKRD12, MIS18A, SLIT1, HASPIN, SUN2, ARHGAP42, SPAG5, MTRF1, CLK4, GLS, HCN3, SLC9B1, NDC1, ERBB4, MYO16, ARHGAP28, RAD18, CDCA5, RRM2B, ZNF638, CDT1, TAF7L, LGMN, ZFYVE16, MAD2L1, RAB38, HNRNPU, EHBP1, TAF4B, HNRNPM, GINS1, FBXO22, CDC25C, GGH, NPHP1, E2F7, FAH, BIRC5, MYBL1, DNM3, DEPDC1, TNFRSF10A, EHD3, NUP35, MND1, RAP1A, DBF4B, ZNF69, TSGA10, SMC2, ATAD5, DEPDC1B, LCOR, SLC31A1, DNPH1, VPS35, CHTF18, NINJ1, RAD51C, RPA3, FUCA2, MICAL1, EEF1AKMT3, TTC3, SERPINI1, LIN9, HELLS, SIAE, PCBD1, RPE65, PPIF, S1PR3, PBK, TTF2, ZNF236, GRK3, PDZRN3, SNRPA1, PABIR2, C5orf34, DHRS11, CCDC138, DESI1, CCDC150, RGMB, RTN4IP1, EIF1, SKA3, CHST3, NFIB, ACTA2, CMBL, CHCHD10, VASH2, ANKH, CX3CL1, XRCC4, APOBEC3B, EIF2AK4, CPM, CCDC34, MAPKAPK3, CD46, HSPB1, CRYAB, PTGFRN, PIP4K2A, CABYR, GTF3C3, FAAP24, CELSR3, LUM, GSTCD, ZNF704, XBP1, GRHL1, TRO, GEN1, REEP1, FAM124A, ZC2HC1A, MAPK8, VASH1, ENPP2, ST8SIA4, PBX1, ANXA4, COX11, CENPM, NABP1, NEIL3, CENPI, MTFR2, SPSB3, MBOAT2, ATXN3, DIMT1, MYOF, POLQ, EOGT, FNBP1L, SESN1, TNFRSF11B, PLXNA2, L3HYPDH, TAGLN, SGO2, SPDL1, CDKN1A, SESN2, NREP, SASS6, NUP37, AJUBA, CNTNAP3B, ZGRF1, RBM4B, ZNF697, GMNN, TRIP6, DEPDC4, CPS1, PRR11, HAS3, STEAP3, CSRNP3, TENT5B, NIF3L1, DOCK6, OSMR, MRPL40, ATF6, ZNF503, PIK3CA, DDX17, CBX5, RSRC1, AGTRAP, YKT6, TLR3, GPM6A, STRBP, NCAM1, SUV39H1, NANS, EPHA2, CENPL, YPEL1, RNF144A, ALG8, ALDH1B1, PTPRD, KIF14, DICER1, CNTN2, RAD51, PRMT3, NEXN, CDC25A, SDSL

Column: pone.0069808.s001.docx-4-Gene_Symbol
Caption: Table S2 in **File S1**  Supporting Information. (DOCX)  Click here for additional data file
Genes (15): TSGA10, ID2, RABGGTB, SYDE2, NFKBIA, SERBP1, ID3, GPATCH2, TNFAIP3, RAP1A, FAM117B, ID1, HBB, ZNF236, SMAD6

Column: pone.0069808.s001.docx-5-Gene_Symbol
Caption: Table S2 in **File S1**  Supporting Information. (DOCX)  Click here for additional data file
Genes (640): H2AX, SFXN3, IRS1, USP1, PRXL2C, SNAPC3, SRD5A1, CARS1, PRKAR1A, RAB8B, ANKRD45, CFAP221, RCAN1, SWAP70, GOSR2, CISD2, HLA-A, CFAP53, TMEM87B, LYPLAL1, TRIB3, ARID4B, RMI2, PIK3CA, KPNA4, RBM47, NUPR1, LIMCH1, GINS3, TRIM14, NRP2, GLRX2, GASK1B, IFI35, AURKA, SLC35E4, ANXA2, C11orf65, ACVR2A, USP3, TLR4, DCTN5, FAM181A, SEC24A, NDFIP2, HAP1, TOP2A, IL13RA1, ARL8B, HMGB1, SSR1, HRAS, CDK1, RAD51C, CD164, MCFD2, S100B, MTRF1, PCLAF, DPH6, MICAL1, ATF6, ELL2, RFX3, ARHGAP29, MAPK1, PCBD1, PTTG1, MAN1C1, PDLIM4, CHEK1, NCAPG, RRM1, DDIT3, PPP2R1B, CAMK2D, KAZN, KATNAL1, PLSCR1, GGCT, SMARCC2, MEF2A, TIA1, RAB27B, KIF15, EHD4, VWCE, CEBPB, ZNF398, TRIM24, CYSTM1, LGALS8, C21orf91, TMEM232, CBX5, NCAM1, SACK1D, DCUN1D1, YTHDF3, SPATA2L, CENPO, GNB1, MYO5A, CHST3, SLC38A6, OGDHL, CFDP1, ARL1, PIDD1, FAS, TRNP1, SPON1, TYW5, TRIAP1, DIAPH2, B9D1, AGTRAP, YKT6, FBXO22, CCDC86, ZNF69, RNF141, KNL1, TRIM59, KATNBL1, PIMREG, NINJ1, TLCD5, DORIP1, SSR3, POLH, SKIDA1, PDZRN3, RAD51, IDH3A, SOX6, DUSP3, FBXO5, MBTD1, SLAIN2, CX3CL1, AMER2, HLA-C, TPST2, C18orf54, TIMP1, PBX1, SGCB, RLIG1, METRNL, TLR3, PURB, ALKBH8, NEK2, UBE2C, SEH1L, UBQLN1, DNAI3, OSGIN2, SPRY2, NFIB, SIAE, PRC1, EHD2, NCR3LG1, PTK2, CCNB2, SESN2, CEP43, CREBBP, CCDC88C, CEBPG, ERF, ACADL, CDKN2C, KLF3, NEDD9, TSLIG3C, TMEM170A, CES2, YBX3, PROSER2, RABEP1, PAFAH1B2, SCARA3, CCNB1, NEXN, NAMPT, EPB41, DRAM1, SLC35D1, CGGBP1, KPNA3, USP36, GADD45A, BRMS1L, RNF217, SOCS4, PRIM1, EYA3, BEST3, PARP11, CPSF6, PARP9, FDXR, GXYLT2, ANGEL2, CDCA3, UBASH3B, CNTNAP3B, TMEFF2, SERTAD1, CYBRD1, KPNA1, PREPL, SMYD2, ZNF140, AMDHD2, PCGF5, EVA1C, RGMB, MCM7, USP30, DEPDC1B, MAP4K4, SYNCRIP, GPATCH4, LGALS3, SEPSECS, VPS35, PRKAA1, TENT5B, TP53, FHIT, SCN2B, HAS3, CDCA5, AGBL5, SMC2, PPFIBP2, PCGF2, RBPMS, ARAP2, TNIK, METTL15, TMOD2, KIF21A, GOLT1B, TCP11L1, DESI1, SMAD9, MYOF, MERTK, PLK4, RABGAP1L, RTCA, CCSER2, SENP6, NCEH1, CMBL, FAM86B1, NOPCHAP1, SLC47A1, ADCY3, ELMOD2, RHOQ, GAP43, PPP1R14C, NMI, ITGB8, DYNC2LI1, MYO16, ATF3, ZNF236, APH1B, ETV5, PNPO, UROS, MIS18BP1, ZBTB35, NEFL, ANXA1, CENPK, SOS2, ZNF239, RAP1A, IFITM1, SCNN1G, STN1, IGSF5, RRAS2, TP53I3, ITGB5, TAF7L, ZNF367, SRXN1, FERRY3, TRIP11, CSMD2, ZNF436, KICS2, EME1, BAIAP2, SLC9B1, CKS2, RNMT, ACTN1, SLC12A2, CNNM2, P4HA2, RAB7B, ANKRD10, MIER1, DPH3, ABHD2, MED13L, CD44, AEN, SLC30A9, PTEN, RPS2, MAD2L1, TAP1, TGFB2, ARHGAP35, ADGRB2, LUC7L3, ENY2, FABP5, LGALSL, MDM2, TNFRSF1A, PGPEP1, RFK, CDT1, CHM, SQSTM1, PABIR3, FAH, S100A11, KLHL42, RTKN2, EPHA2, ABHD5, TMEM248, NTPCR, ST8SIA1, RACGAP1, LMNA, EMP3, USP15, ITCH, NABP1, LTAP1, DTL, CTBS, GLCCI1, CABYR, GPC4, SLC25A51, STK40, SEC14L1, ZNF100, DPY19L1, TMTC1, SPATA18, NEIL3, SRPX, ZNF708, PTCH1, RFESD, AJUBA, REXO2, GRIA3, GCHFR, RNFT2, NQO1, CARF, RAB38, UBFD1, STK32A, KANSL1, EGR1, ARID1B, NLRC5, CDC25A, CKS1B, GPX1, FGFR1, VMP1, MAP9, SPAG5, LEPR, CEMIP2, NUSAP1, ARK2N, CDS2, DNAJC10, EDIL3, IFI6, SPC25, ZNF485, NUFIP1, SCN2A, SIK3, RPP40, NAPG, HSPB1, GPCPD1, HPS1, EMP1, EPCIP, OIP5, SHISA9, RAB32, CENPW, ATP6V1C1, TMPO, CBFB, DYNLL1, MCM10, EIF5A2, BIRC5, ECT2, CAST, FGFR1OP2, BAG4, EPHA4, STEAP3, XRN1, CYP7B1, GAMT, IDS, SSBP2, ITPRIPL2, DTNA, MYBL1, NDC80, CPAP, RALGAPB, CCND1, GSPT1, XPO4, NSF, ATAD2, CCNE2, TRPM8, DTX3L, FANCD2, HSPA4L, BUB1, PTPN21, TNFRSF11B, ZGRF1, DAP3, CAVIN1, ZNF704, TSLIG2, NASP, BCL11B, TMEM68, SGO2, CCNI, AP1S3, DDB2, CELF2, NUF2, SMAD4, PLK3, STAM2, CNTNAP3, SLC3A2, SNRK, PTCD2, DNAH14, KIF26B, SLC41A2, SNX10, HELLS, TIGAR, ARHGAP42, LACTB2, SLC30A1, KIN, FBXO16, CDKN1A, RBM45, CIP2A, CCNA2, ETF1, WDR76, DNA2, SNRPN, G6PC3, PRMT9, ZNF254, ZBTB26, MMAA, ARHGEF2, ZNF561, ATL3, BRIP1, DCAF17, GPC6, SKAP2, ZNF365, LSM10, ZNF596, HEXB, INSIG1, LYST, OSMR, ST7L, ACTA2, PSMG1, ISG15, UBE2F, ENPP2, SMC4, NRAS, XIAP, CRYAB, REEP5, KIF4A, NUP50, ZDHHC2, TNFRSF10D, EZH2, ORC6, ARFGEF2, ARL4A, JAKMIP2, SP3, CENPU, TNFRSF10A, SLC25A43, NPL, RAD51AP1, ASPM, TEX9, RRM2B, LACTB, PRR11, GUF1, ZWINT, ADAM23, LRRIQ3, MCRIP2, SEPHS1, CPM, NRG1, NMT1, XBP1, MAN1A1, RAB3GAP2, COL4A1, DR1, RAB3C, FANCI, TPST1, MTHFD1L, PLXDC2, SDE2, ZNF442, MKLN1, KIF11, HNRNPU, ELMOD1, TMEM237, SLC4A11, CDC25C, CENPF, HNRNPR, TMED5, TLE3, METTL8, TNFRSF10B, IFITM2, NT5DC1, EGR2, ESYT2, FAM43A, ANXA4, SMOC1, RUBCNL, FXN, RHBDD1, PNO1, TBC1D12, PHLDA3, GPATCH2, SNTB1, MCUR1, NREP, YIF1B, NDUFAF8, OSBPL3, KCNJ2, SMIM3, ASCC3, CENPA, AGFG2, TMEM185B, TIMP2, EGLN3, CRTAP, SORT1, CENPH, CDC14B, GRIA1, UBE2T, TM2D1, COBLL1, SLC22A4, GALNT18, ZNF519, MAPKAPK3, STAT1, CLK4, GRB10, TMT1B, RRM2, SAMD4A, UHRF1, ACSS3, SULF2, CENPN, RBM41, STIL, SRA1, KIF14, SCG2, CD58, PAFAH1B1, SPRING1, NBN, IFITM3, SDSL, UTP15, DUSP14

Column: pone.0069808.s001.docx-6-Unnamed_0
Caption: Table S2 in **File S1**  Supporting Information. (DOCX)  Click here for additional data file
Genes (531): BMP2K, PIGA, BRD7, NAGA, NIPBL, NUAK2, FANCD2, GRINA, DYRK2, KIF11, AKT3, CREBBP, NRP2, GLIPR1, UBQLN1, CALR, SORT1, SPTAN1, USP36, EFEMP1, AGRN, MAD2L1, KCNMA1, SIN3B, CSRNP3, ARID1A, KIF22, SULF2, FANCM, PRDM2, HNRNPR, TMEFF2, TNIK, NMB, STEAP3, TRIM24, ECT2, TNFRSF10B, ATXN3, ZYX, GAS6, EMP3, TRIP6, CENPW, PLD3, SERBP1, DLG1, HNRNPM, SASS6, TLR4, SLC3A2, RFK, ISG15, TNFAIP3, PCLAF, LMNA, LGALS8, BAG4, CARS1, REXO2, FANCI, TIAM1, TPR, RRM1, IFI6, LGALS3, PLK3, CHEK2, GPM6A, FDXR, RGS6, KIF14, UHRF1, WASF2, ACTN4, EIF2AK4, RFC3, CNR1, CFI, ZWINT, STAM2, ID1, EPHA4, XRCC4, ACTN1, MAPK1, NCAM1, SGPP1, LDLR, TRPS1, RAD51C, NFYA, LSM11, TCF7L2, CAPNS1, CCDC86, PFN1, HNRNPU, SLC31A1, LEPR, MYBL1, ERCC6L, CEP135, NRAS, TCF4, NBN, CEBPG, EIF5A2, PSRC1, ELAVL1, PTTG1, MDM2, MICAL1, KIF20B, CENPF, XPO1, ST8SIA4, IRS1, RACGAP1, PIDD1, IL13RA1, PIK3R1, AJUBA, KCNJ2, UBE2T, CHEK1, KMT2A, SLC30A1, FBXO5, PAFAH1B1, CPAP, PRKAA1, ITCH, SMC4, TRIB3, PKM, TAP1, PALLD, TSGA10, ZEB2, PLSCR1, BANF1, CDKN2C, DNA2, TRIP13, NUF2, STC1, EPHA2, CDC14B, STN1, IQGAP3, CASP1, BOK, XIAP, RRM2, RCAN1, MYOF, NUSAP1, ARID1B, GNAS, PHIP, PNN, S100A11, CDC25B, SQSTM1, TRAF4, AEN, TNFRSF10A, BRAF, BRIP1, NR4A2, SSR1, WBP2, ZNF346, FOXM1, SMAD6, CDK1, TOP2A, EDIL3, ACVR2A, SGO2, HSPB1, SPDL1, LUC7L3, TRO, TPM2, DNPH1, STAT1, CFDP1, PTCH1, RANBP2, SCG2, ARHGEF7, CD164, H2AX, HBB, ANXA1, NAV1, DDX17, FABP5, SGCB, RAD51, PTPN11, NCAPH, CCNE2, DDIAS, RNMT, MCM7, MAP4K4, SRA1, HPRT1, FAH, POLQ, GPC4, STAT3, NFKBIA, EVA1C, DBF4B, DUSP3, CACNB3, EME1, HLA-A, TRIAP1, APC, FIP1L1, SESN1, CDC25C, NLK, SOX11, DEGS1, COX11, RAD18, ASAH1, MASTL, S100B, CYP7B1, SSBP2, CENPI, MYO6, NQO1, FXN, CAMK2D, KCNIP2, RHOA, LSM10, TGFB2, POLH, LGMN, SRPX, CEP43, CKS2, SCN2A, BCL10, CD46, SKA3, HRAS, INSIG1, MERTK, SLC12A2, ORC6, CCNE1, EPB41L3, GDF15, NFIB, HAS3, GNAI2, ST8SIA1, TRIM13, CCNB1, XRN1, RAB32, RRM2B, LRP8, NEIL3, USP3, CFL1, CDKN1C, SRXN1, DSCC1, TGFBR3, IKBIP, MYO16, CEP72, PLK4, HEXB, BCL11B, MAP9, IGFBP5, ILK, DDIT3, SERPINI1, NDC1, ILF3, RAP1A, HASPIN, SLC47A1, ITGB5, NABP1, PRP4K, PDLIM4, UHMK1, STIL, CCNB2, SUV39H1, IFITM1, CCND1, GINS1, TIA1, NEK2, CDCA5, EYA3, DUSP14, FGFR1, NASP, CHRNA7, RAD51AP1, NREP, NUCKS1, KLF3, IFITM3, EFNA5, UBE2C, ST7L, SMC2, FDFT1, EZH2, RIOX2, EMP1, DCTN1, MEF2A, GRB10, NUPR1, KMT2C, PIP4K2A, ITGB8, CX3CL1, DIAPH2, RBBP4, NAMPT, LPAR2, CBX4, HMGB1, CDT1, VASH1, CTSV, UBA1, NCAPG, SLC30A9, ID2, DTL, CD58, AGO2, LIN9, CENPA, ATAD2, DTX3L, ETV5, CEBPB, SERTAD1, RABGGTB, EGLN3, P4HB, ZNF365, KPNA1, ABCD3, CAP2, KMT5A, SMAD4, NEDD9, PHLDA3, SFR1, PIK3CA, TRIO, DDB2, MGST1, SIN3A, GALNT2, TSC22D1, ERF, SP3, RTKN2, NAB1, RHOB, USP21, ESCO2, ZFYVE16, KIF18A, RRAS2, SNRK, PNP, SIAE, BCL2L12, TIMP1, ARL1, LIG1, FSCN1, ARL8B, DICER1, GRIA3, ERBB4, DRAM1, MCFD2, CAMK1, CBX5, CAST, WDR12, HELLS, MRE11, TAF4B, ADRB1, KIF15, TNFRSF10D, SOX6, PNPLA6, ATF3, TLR3, HSP90AA1, ARHGEF2, USP1, HLA-C, PKD1, FOLR1, CES2, AGTRAP, API5, CBFB, KMT5B, SNRPA1, FAS, KIF4A, SEPTIN6, PBK, APH1B, PRDX6, PCGF2, CHAF1A, GAP43, TNFRSF11B, DCAF7, ARHGAP35, INSR, CDC25A, HAUS6, LUM, PRKAR1A, GSPT1, ENPP2, EIF5B, IRF3, BIRC5, S1PR3, NMI, PPP2R1B, CDKN1A, ANXA2, SUN2, TRIM2, CENPH, TRIM28, E2F7, ZWILCH, NOG, EGR1, SKA1, NME2, NUP107, GRIA1, PRAF2, AR, FKBP4, PPIF, PMF1, OSMR, TMPO, LATS2, RPA3, TNFRSF1A, JAG1, ASPM, VASH2, ZFHX3, CKS1B, EIF1, AURKA, FHIT, GADD45A, DNM3, GSTM1, TM2D1, TRPM8, TIMELESS, GMNN, SGO1, SNRPN, CTSC, RPL23A, SMYD2, ITGA2, CRYAB, SKAP2, MYC, AKT1, KIF1A, AKT1S1, MAP1B, NDC80, CERK, MCAM, MAPK8, COL4A1, KLF6, MDK, PTEN, ALS2, EHMT2, ALKBH8, KIN, CLIP1, VMP1, PAFAH1B2, BMAL1, EGR2, SPRY2, BLM, SERPINE2, CCNA2, EHD4, DEPDC1, PDE1A, BRCA2, NEFL

Column: pone.0069808.s001.docx-7-Unnamed_0
Caption: Table S2 in **File S1**  Supporting Information. (DOCX)  Click here for additional data file
Genes (149): PALLD, RAD51C, PIK3R1, CHEK1, DDIT3, APC, RRM1, NRAS, GADD45A, RRM2B, ITGB8, GDF15, RHOA, PTTG1, RRM2, SMAD4, STAT1, TNFRSF1A, NEIL3, CD58, STEAP3, IKBIP, DICER1, EGR1, NFKBIA, TLR3, WASF2, NQO1, SIAE, NEDD9, PIK3CA, CCNB1, ANXA1, FABP5, CBFB, ISG15, IFITM2, BMAL1, DDB2, HLA-C, NLRC5, TNFRSF11B, PTEN, JAG1, TIA1, PLSCR1, ACVR2A, IFITM1, SMAD6, BCL10, IFI35, STAT3, BCL11B, HEXB, KMT2A, RAP1A, MAD2L1, CCND1, KLF3, NOG, LYST, MAPK8, CDC25A, FANCD2, NFYA, IFI6, TNFRSF10A, MAP4K4, CX3CL1, CCNB2, PRDX6, EPHA4, WWP1, LGALS3, BRIP1, PRIM1, HSP90AA1, NBN, TIGAR, ATF3, TIMP1, RABEP1, PNP, SRPX, ID1, G6PC3, TMPO, PCGF2, HRAS, TOP2A, EZH2, FHIT, MAPK1, PFN1, HMGB1, TNFAIP3, ID2, AURKA, XIAP, H2AX, TAP1, PRKAA1, IL13RA1, FGFR1, HBB, MYC, ST8SIA1, HAS3, TLR4, NCAM1, CREBBP, PCLAF, MBTD1, CASP1, SSBP2, OSMR, PTPN11, RHOB, LGALS8, KIF11, MLLT10, CHRNA7, LEPR, ADORA2A, ANXA2, TNIK, CDK1, BIRC5, RAD51, EPHA2, MYBL1, KMT2C, FAS, STAM2, TNFRSF10B, ANXA4, CDKN1A, BLM, MDM2, NEXN, COL4A1, CHST3, IFITM3, MERTK, DUSP3, SPEN, CDKN2C, ITGA2, HLA-A

Column: pone.0069808.s001.docx-8-Unnamed_0
Caption: Table S2 in **File S1**  Supporting Information. (DOCX)  Click here for additional data file
Genes (434): DIO2, RNF144A, CNTN2, STAT3, MCAM, NRAS, SYN2, FXN, CX3CL1, UHMK1, NEFL, EFNA5, MAD2L1, NUF2, NEK2, TNFRSF10A, RAB8B, SASS6, NOG, CLTC, NDC80, NEXN, CHEK2, NRP2, KIF11, KIF18A, MAPKAPK3, LRP8, ERCC6L, ZEB2, ARL1, CD164, TMOD2, ANXA2, SPTAN1, CUX1, NAMPT, ARL8B, EHMT2, DEGS1, SLC16A3, CENPF, ATP8A1, NUPR1, ALS2, LYST, BANF1, RAB2A, NFYA, BCL11B, CAST, SIN3B, CDC25C, GRB10, STRN4, BLM, NAB1, PPME1, TNFAIP3, KMT2A, DCTN1, SCAMP1, SP3, SKA3, MLLT10, KIF4A, OSMR, PNN, CCND1, PKD1, CDC14B, ID2, ATF3, CFL1, FERMT2, HRAS, MAP9, EHD2, SEH1L, NLK, DRAM1, NUP107, RAP1A, AJUBA, CHDH, NCAPG, LPXN, DTNA, HAS3, LGALS8, ASAH1, NEDD9, UBA1, CDCA5, CHEK1, LEPR, BCL10, EPB41, PLD3, NPHP1, AKT1S1, APC, NR4A2, BMP2K, ZWINT, USP1, CPLX1, IGFBP5, ARHGAP29, RAB27B, CDK2AP2, CCNE2, NME2, TRIM24, FOXM1, PLEKHA8, SEZ6L, LGALS3, PTMS, LPAR2, TIMELESS, FAS, EIF1, ITGB8, ZYX, CTSV, GDF15, PHIP, CNR1, NCAM1, FDFT1, GMNN, TOP2A, CAPNS1, TAGLN, GSTM1, STEAP3, FSCN1, XRCC4, NQO1, IRS1, SCNN1B, MYBL1, PALLD, SGPP1, AKT3, TTYH3, USP21, CDK16, PFN1, ACVR2A, UBE2C, GALNT2, DDX17, INSR, RHOA, RHOQ, SLC31A1, LATS2, BRAF, EFEMP1, RDX, MAP1B, CLIP1, BAG4, SPEN, SESN2, TCF4, SMC4, RIOX2, PTEN, HSP90AA1, ITCH, SMC2, FGFR1, MAPK1, ATAD2, SPRY2, VMP1, VAMP2, AGO2, STAU2, GNAS, RGS6, GAS6, KIF14, TLR4, LUM, TIGAR, PCGF2, PIK3R1, TCF7L2, EZH2, PIK3CA, CCNB1, LDLR, CHAF1A, CEP72, KIF22, S1PR3, RANBP2, RRM2B, NIPBL, JAG1, CCNE1, RRAS2, KIN, PBK, ARHGEF2, NBN, DTL, PTCD2, BMAL1, SSBP2, EPHA4, CENPA, GADD45A, PIP4K2A, SLC25A1, AQP4, ZFHX3, SEPTIN6, ID1, HBB, KCNIP2, WWP1, DDX39B, PAFAH1B1, CPAP, SPC25, SERPINE2, FOLR1, GAP43, ILK, SGO2, INSIG1, NFIB, MRE11, DNM3, FXYD1, NUAK2, AP2M1, DDB2, LIG1, NUSAP1, EIF5A2, FKBP4, PLEKHA1, HMGB1, STAT1, ARHGEF7, RHOB, MYOF, RAP2A, PMF1, PRP4K, SMAD4, PNP, PLK3, ERBB4, MBTD1, SLC30A1, CISD2, CYBRD1, CREBBP, EPB41L3, SELENON, TPM2, UHRF1, TNIK, CES2, PDLIM4, AP3B2, SQSTM1, TRIP6, TIMP1, CAP2, ASAP1, RAB38, CDT1, FHL1, BAIAP2, HLA-C, SUN2, CCNA2, TRIO, CALR, SMAD6, AGRN, HAUS6, ABCD3, EGR1, PTPN11, CBFB, EGR2, MERTK, PODXL2, ELAVL1, SERTAD1, KLF6, RACGAP1, SOX6, PLSCR1, ACTN1, SLC3A2, MAPK8, SRCIN1, TRPS1, AKT1, TRIB3, ADRB1, H2AX, AR, BLOC1S6, MYC, ACTN4, TGFB2, RBBP4, NMI, GPX1, CDKN1A, SIN3A, CDC25A, CEBPB, ATL3, ENPP2, COL5A2, MAP4K4, ERF, AURKA, MAP1A, RAD18, AFDN, PRKAA1, DHCR7, TGFBR3, NDC1, FAH, HEXB, TRAF4, DIAPH2, RAD51, TLK1, LMNA, PCLAF, PIGA, FBXO5, VANGL2, PTTG1, WASF2, PRKAR1A, CDK1, PDLIM7, TMEFF2, EPHA2, SNX10, XIAP, DLG1, FANCD2, KIF20B, CEP70, HPRT1, TNFRSF11B, CRYAB, S100B, LIN9, NREP, PSRC1, NAV1, RHOJ, SGO1, GNAI2, CASP1, XPO1, STC1, BRCA2, RRM1, MYO5A, PKM, FABP5, CCNB2, MDM2, EGLN3, GRIA1, SRSF7, SORT1, EHD4, ESCO2, CEP135, CKS2, ANXA1, HELLS, TPR, CDKN1C, WBP2, DOK3, TNFRSF10B, WDR12, MYO6, DDIT3, MASTL, ARID1A, CBX5, NCAPH, KCNJ2, FHIT, CDC25B, TNFRSF1A, DICER1, TAP1, BRD7, SUV39H1, CENPW, TIAM1, MDK, PLK4, NUP160, NFKBIA, PRDX6, BIRC5, ITGA2, PTCH1, FDXR, RRM2, POLH, SKA1, MYO10, IQGAP1, CKS1B, RCAN1, ST8SIA1, KCNMA1, CENPH, ECT2
